Paper: PMC9081230
Gene lists read by software from the paper's tables and supplementary files (Rummagene). Names were converted to human gene symbols, whatever the organism studied; row order is not kept.

Column: v1.xml-Table_2-Gene
Genes (24): BRD1 BRD2 BRWD3 CHD1 CHD4 DNMT3A DNMT3B DOT1L HDAC4 HDAC7 HDAC9 KAT2A KDM4C L3MBTL3 SMARCA2 SP100 SP110 SP140 SUPT3H TET2 TET3 TRIM66 UHRF1 UHRF2
